Source: Rummagene, which extracts columns of genes from supplementary tables. Genes are given as human symbols even where the study used another organism, and not in the table's order.

Genes (32): CAV1, MCRIP1, CAVIN1, SHC1, CFL1, EHD1, PRP4K, CSTB, TFRC, FLT4, MAPK3, ERRFI1, WASL, DCBLD2, EGFR, ARHGAP35, ENO2, MAPK1, LCORL, TMEM106B, EXOC7, TUBA4A, VIM, CTNND1, CDK3, ITGB1, PTPN1, EPHA2, HSP90AB1, GSK3B, PTPRA, GLT1D1
Column: msb201220-s2.xls-Table_1_-_U87-Unnamed_1
Caption: Supplementary Tables 1 and 2

Genes (80): CDK3, EPS8, RASSF8, EFNB2, ABI1, NECTIN3, TNK2, EPHA2, ITGB1, MILR1, LAPTM4A, AXL, PAG1, CSTB, HSP90AB1, SHB, MAPK1, VPS35, CCDC50, PRKCD, ARHGAP35, MAPK14, DOK1, PALMD, ERBIN, SHC1, MET, ITGB3, PXN, LPP, VIM, PTPN11, INPPL1, CFL1, CDV3, LNPEP, PKP4, PLCG1, TJP2, CTTN, HNRNPR, RPS10, CAV1, NECTIN2, TFRC, DCBLD2, EMD, TYK2, PIK3R2, GSK3B, MAPK3, NCS1, ANXA1, GIT1, ENO2, WASL, STX16, CAVIN1, SLC38A2, ERBB4, BAG3, BICD2, ITSN2, VAV2, MAP1B, SPRY4, CHSY1, ERRFI1, KIRREL1, BTBD10, CBL, MYO1E, EGFR, MPZL1, CTNND1, PRP4K, RIN1, WAS, KIAA1217, TBCB
Column: msb201220-s2.xls-Table_2_-_U87-EGFRvIII-Unnamed_1
Caption: Supplementary Tables 1 and 2

Paper: PMC3397414
